Paper: PMC10784340 (part 1 of 5)
Source: Rummagene, which extracts columns of genes from supplementary tables. Genes are given as human symbols even where the study used another organism, and not in the table's order.

Column: 43032_2023_1337_MOESM1_ESM.xlsx-Mutated_genes_in_each_group-nIHH1
Caption: gene expression protein and are predicted to affect the normal expression of the gene (**Supplementary materials**)  Supplementary file1 (XLSX 248 KB)
Genes (328): ZNF521, ZNF282, BPTF, CCDC177, ABTB2, IQSEC1, ELMO3, GDF2, RPGRIP1L, SHC4, JKAMP, PDE7B, FMNL3, NEFH, ABCG8, STAC3, CCDC102B, CELSR3, UBQLN3, EME1, VSIG2, DGKB, SLC9A3, FNDC1, ODR4, TMEM132B, EFCAB6, CMAS, VAPB, APEH, UPK3A, MANEA, SPATA31C1, TRAK1, USHBP1, MUC19, COL11A2, MYH4, WDR55, CFAP45, ABCB8, OGDHL, GOLGA6A, ZDHHC5, SPATA22, OR4B1, P2RX1, IL18BP, RECQL5, MTERF1, WDR87, ACAN, MAP1S, SEC63, FAM91A1, TRAF2, FREM1, TBP, SLC38A11, SVOPL, GSE1, SYVN1, ATG9B, PDZD4, ABHD1, ASTN2, MDN1, MAT1A, CYFIP2, KIF26B, HMCN2, RAPGEFL1, CCNK, PRB1, LRRC49, DENND4A, DYNLT2, EIF3G, PXMP4, NIPBL, APBB1IP, LGR5, ABCF3, FETUB, ARHGEF17, PCLO, CYB5R4, NUBP1, SOX30, TRIP10, TRIML1, SPATA31H1, CD5, ZNF335, FRAS1, NOP14, MYH14, TFAP2E, NAPSA, SPATA18, SLC2A4, ARHGEF5, MSH3, LILRA2, MOXD1, TSPYL6, MYOD1, MEP1A, SMAD5, RANBP17, ANXA7, ANXA13, MAN2B2, SYNPO2, HYDIN, TCF7, PXT1, KAT2B, PPFIA4, ADH4, CENPT, ACE, GPR142, MTFR1, ARHGAP11A, TRMT44, CYB5R2, ARHGEF10L, PRR14L, ISCU, HID1, SLC22A2, PDCD11, IP6K3, LANCL1, ACACB, ZMIZ1, RAB12, STARD9, MSH2, NT5DC4, PTPN21, DHX35, CBR4, OTOG, HOXD11, MAK, DNHD1, HOMER2, PHOSPHO2, SMC4, LGI3, VPS28, ANKRD27, INTS6, STOM, ALKBH2, KANK4, OR4C15, NEFL, BICRA, CDC42BPG, VSTM1, NFATC1, ANKFY1, PDZRN4, ZNF692, LGALS12, BLOC1S1, PDE4DIP, FAHD1, PTAR1, ADAMTSL4, C7orf33, UBXN11, ADAMTS20, GFI1, EPAS1, SVEP1, SCAF4, KCNH6, PLK1, UTP20, RIBC2, ANKRD1, ALOX15, ARAP3, PTGIS, ARHGAP9, AHNAK, SYT15, CDK5RAP3, BRF1, MRPL39, INSC, IPO5, PPP1R16A, MUC16, ZC3H7B, SLC26A9, APLNR, SMARCAL1, PGR, OXA1L, CHRM2, DNMBP, ADGRV1, ATAD3C, MRE11, IST1, CAST, CEL, UBE3B, OR51E1, CASTOR1, CD300C, FAM43A, SUCLG1, SAMD4B, IQGAP1, HSPBP1, TTN, IARS1, ATP10A, COLEC11, TPST2, WASHC4, SRP54, ZNF782, TGM6, PITPNB, ACAA2, LDLRAD3, CPSF1, ATP6V1G2, KRTAP1-3, SMG1, KRT33A, PITPNM2, OR4N2, ARHGAP23, ARFGEF2, PHF21A, CIMAP1C, TAS1R1, CASQ2, OR10A3, HLCS, ECHDC3, DIP2A, SRD5A2, BANK1, SUCO, MEGF9, B9D2, PBRM1, CEP295, NEFM, PODN, CNTLN, CFAP119, PDK2, STXBP5L, PIGQ, UPK1B, MMP16, EVI5, ZNF837, C5, TDG, PRB4, IFIH1, ERN2, FLII, ILDR1, NCAN, EPPK1, OPCML, CDH15, FMN1, DSP, PGF, CIT, AP5S1, NUTM2G, ACIN1, RAET1G, IGDCC4, ZNF763, RAD9B, MAP1A, JAZF1, RTCB, AP5Z1, NPM1, SKIC3, COL6A5, G6PC2, RASGRF1, RAPGEF5, ZNF599, CEP162, LGALS9C, RNASE13, PI4K2A, NDC1, PBX4, TMPRSS7, XRRA1, DBT, RABGGTA, BOC, DLC1, SEMA3D, PLCH1, METTL9, PAWR, OR7G3, RASSF4, MMS22L, TOM1L1, NKAPL, SYT9, GPR158, NF2, HOOK2, ILK, LBR

Column: 43032_2023_1337_MOESM1_ESM.xlsx-Mutated_genes_in_each_group-nIHH2
Caption: gene expression protein and are predicted to affect the normal expression of the gene (**Supplementary materials**)  Supplementary file1 (XLSX 248 KB)
Genes (406): BICC1, MICAL2, SRA1, UCKL1, OBSL1, TRHDE, SMG1, COL12A1, IPO5, ABCB10, SPINK14, SLC35A4, SIK3, NT5DC4, FBF1, KRT6A, CYFIP1, IST1, POSTN, MGARP, ADAMTS19, PLA2G4F, USP20, COL11A2, CEACAM3, SYNJ1, CLPX, OR2T33, TJP1, SMG5, ALDH7A1, ESRP2, FBN3, IKZF1, DNAI7, CYP2C8, BBS9, HKDC1, MFAP5, SLC35G6, MYH7B, RFC1, ADAM28, SAXO5, B4GALT7, LRRC37A3, ZFR2, VPS33A, MRPL18, MSH2, ZNF180, RDH11, RCOR1, TNFRSF17, MAN2A1, KDM3A, BMPER, TLN1, ASPM, CACNA2D1, SGSM2, MRPL55, CASQ2, GOLGA8M, CCNP, OR10G3, GSTA2, MCF2L2, AADACL2, APBB2, MYO7B, OR10J1, PHF20, LRBA, NPIPB5, HIPK3, MRGPRE, SELENOW, CLSTN2, CDC20B, LPIN1, AACS, MMP8, TOP2B, DNAAF11, SEC14L4, OTUD4, APAF1, GPR31, ARMH3, ELFN1, CACNA1A, LIMCH1, ENTPD8, NUP210, CFAP92, CYB5D2, SNRPC, CEL, TMEM132D, RECQL4, BPTF, PRSS1, ZDBF2, C1QTNF9, WFS1, KIF20B, TACR2, ENKUR, SASH1, RBM20, UNC5CL, OTOG, SLC24A4, TEP1, SLC18A1, HIVEP3, PCM1, PRKG2, PIK3C2B, THSD7A, EXOC2, TRMT1L, CHD7, ANKRD1, FHIP2B, NFATC1, LYPLAL1, DBT, ASPHD1, MAD1L1, SLIT3, TMPRSS2, PTCH1, VWF, SIPA1L2, ALPK1, USP2, MKI67, RUBCNL, PWWP2A, MUC4, HPS6, SLC37A4, ANKRD17, PKD1L2, MAP3K14, PDE3B, FUBP1, CAPN1, NRXN3, PLEKHA4, CEP63, VAV2, MTF1, PRDM12, MYH10, ITPKB, USP14, TTC21B, LARP1B, MGME1, TBX19, RAD21, CD4, COL25A1, COL18A1, SLC35F5, LMTK3, NSUN6, ENG, OR6N2, PIH1D1, CBLB, LHPP, TSLIG3A, MEI1, ARFGEF1, JMJD1C, SCAF4, C21orf58, CBR4, UPB1, FCHSD2, LILRB4, SERPINA10, EYA1, ARHGEF17, MSH3, ANKRD30B, DMAC1, SPECC1, LAYN, ZNF14, UPP2, IFNA21, KCNH8, PRKD1, PLEC, GFI1, MESP1, ASCL3, NES, LAMA2, PCNT, ZSWIM8, KPNA2, USH2A, GALNT18, POU1F1, TMPRSS13, AOAH, WDPCP, SCAMP2, DYNC2H1, RPS6KL1, RRP36, AGL, DYNLT5, IFT122, KCTD15, P2RX6, WDR43, FAM174B, UTRN, ASPSCR1, ZC3H8, THSD1, MS4A14, MCM10, TAF9, BAIAP2, SCCPDH, HIP1R, AGMO, C20orf173, MYO15B, OLFM2, FBXL17, CLCNKB, NBR1, DMXL1, APH1B, METAP2, NOD2, RIN1, A2ML1, OGDH, NUP35, NIP7, RBBP6, ROBO4, LRRC23, ITPR1, BIN3, ZKSCAN4, RAPGEF3, CASP7, MDGA1, IGFALS, GOLGA3, RNF149, ATXN3, CHMP7, SAGE1, HEXA, RIBC1, A1CF, ASPN, SKAP2, ATXN2, ANK1, TAS2R9, RANBP17, DDI2, DDIAS, OR4Q3, C5orf34, ZNF572, LIMD1, CELSR2, MAP3K21, FABP9, HMCN2, AK6, RNF145, KALRN, IGFN1, GPR142, GJB3, DNM2, TIMELESS, PRCC, SOCS6, SMYD1, CCDC177, UBXN11, NSMF, ESR2, RAB11FIP4, ANKRD11, RITA1, NEFH, CCDC85C, DECR2, NOM1, KCTD13, TXNDC5, PAM, LRRC36, USB1, HEG1, MCC, CUL9, BEST3, OR7C2, CACNA2D4, OSGEP, BMP7, ZMYND8, PCDHGB5, ZNF846, SLA2, CYP2C19, CAMSAP3, CHAT, DDX49, ZNF23, PRDM2, GPRIN3, TMEM37, ALMS1, PPRC1, NCSTN, PLOD3, DAG1, TULP4, ABRAXAS2, GOLGA6L2, DRC8, SPATA31E1, ZNF521, LRRK1, ZNF516, SPIRE2, GRIK2, EPB41, SERPINF1, HSPH1, SLC12A7, PTRH1, MACF1, GJC3, BEND3, FCHO1, ADAMTS6, SIGLEC1, WDR81, ZNF592, OR14A16, IQCK, DPH1, KRT37, ARHGAP24, FAM131B, ZNF607, TRAF1, TCF7L1, RGS3, SKOR1, UNC80, DCP1A, SLC39A10, TTN, TRIM45, IRF2, EIF4ENIF1, G2E3, GSG1L, SCUBE2, NUP214, PRUNE2, IYD, PRG3, COG5, USP37, DDX31, CASTOR1, GAB3, ADGRA2, CDKAL1, KDELR2, NEK10, TOB2, DHRS7, SETMAR, OTOGL, HUWE1, OR4N2, APOBR, COL8A2, EPB41L4A, CIAO2A, NWD1, HPR, FOXD1

Column: 43032_2023_1337_MOESM1_ESM.xlsx-Mutated_genes_in_each_group-nIHH3
Caption: gene expression protein and are predicted to affect the normal expression of the gene (**Supplementary materials**)  Supplementary file1 (XLSX 248 KB)
Genes (380): DRC1, KIF24, HIP1R, MED12L, PLCB3, CCDC177, TTN, INTU, CGB1, CLDN17, AFG3L2, ANGPT4, TMA16, ELN, IST1, KIF3A, CSNK1D, TBX15, ZNF708, ADGRL2, PRKD1, MS4A2, CD5, YY1AP1, PSIP1, CPXM1, FHOD3, LEO1, SELENOW, BRAF, ZKSCAN2, CROCC, WNT16, CCDC125, PRMT2IP, FAM174B, PRICKLE4, MDGA2, KDM2B, HECTD4, UNC93A, ACAN, RTN3, FMO3, LRRK1, FANCE, AOAH, BEND3, MYRFL, TTLL5, HKDC1, NPRL3, CLBA1, CFAP119, MROH6, NME9, PAK5, ZNF669, CETN3, CTDP1, FERMT1, NEB, BRD1, VIT, HIC1, OPN4, RALGAPA1, DBT, SSR2, SYT14, POC1A, KIF1A, PCSK7, WIPF2, EEA1, SGSH, MICA, MYH8, SERPINB7, HEG1, NPR1, BSCL2, TBC1D32, PLAC8L1, RGPD3, ZNF646, DACT1, HOXA13, ESAM, CDCP2, CKMT1B, MACROD1, NRAP, TUBA8, AGAP3, MUC13, ARHGAP15, SNX22, PIEZO1, TRPM5, TGS1, PTPRE, DNER, OR13C9, KRT2, COG7, CCNG1, EPHA10, OR10A3, CFAP20DC, VPS37C, DCLRE1B, COL12A1, TNFRSF1B, TM2D3, CNOT7, NAPRT, FAM47C, ROBO2, PLPP5, KIR3DL1, TRIOBP, PPP2R2B, HTRA3, FKBPL, GPRIN2, DAW1, SCYL2, PKD1L3, CDH13, SH2D4A, CYP2C8, NT5DC3, RAB11FIP5, GOSR1, TINAG, AP1B1, OR6B3, BAG1, MAP3K21, TMPRSS3, GRIN2A, ITGB5, OCIAD1, ABCC11, MYH13, FHL5, BCL2L12, HOXC8, GALNT18, LRRC43, MUC19, ZFYVE26, RBM28, MUC2, PHF3, SUPT6H, TTLL8, TH, SLC25A35, TIMELESS, DDX41, DYNC2H1, NCF4, TTC5, KIF7, DEFB1, DDX49, TMEM139, ARHGAP27, LRRC58, WDR11, RACK1, GAREM1, SCYL3, DNAH5, TSPAN4, SLC5A11, EPHA3, TRIP10, SCARA5, HYCC1, PRRC2A, ZNF804A, MDFIC, KDSR, NEFH, USF3, MYH4, POLL, DNAH17, RNF145, ADHFE1, NPFFR2, RCAN3, LACTBL1, TAF8, MMP7, KIF5C, VPS11, MYH7B, CPS1, PRB1, TNXB, LAPTM5, GPR158, SCN11A, SLC38A6, CLCA2, R3HCC1L, THBS2, SRRT, DHX8, OR4C13, ARID1B, ATP1B3, ZNF510, LGI3, SUN1, RECQL5, RBMXL3, NOX5, MYL6B, SHC1, DGLUCY, PRUNE2, ZNF446, ABCA10, CSMD1, KIF13A, PCDH8, FBLN2, KRT8, NUP37, DPP10, ZNF677, VSIG2, RBBP6, CBR4, IMPA1, TAF1A, MARF1, ZNF225, ASPN, SKOR2, UNC45A, DMXL1, C6orf52, NUP155, DLK2, TAF1L, FIG4, PHF21A, PMAIP1, ACADSB, STK16, KRTAP5-5, N4BP2L2, LIN7A, RGL2, EBLN2, FGFR1, EPHX2, FLNB, PLCG2, TSPO, DDX54, S100Z, SIX5, FBXL13, REM1, NRG2, SUSD1, SOST, GPCPD1, PCDHA8, SRGAP2, PRSS12, CDRT4, PLEC, PLEKHO1, USP2, OTOL1, MLXIP, GABRG3, CRYBG3, CRB2, GTF2H1, CCT6A, NMRK1, CMSS1, STAU1, EIF2AK1, DHX34, ZNF687, HMCN2, ZNF148, BAHCC1, SLC2A7, GKAP1, RIC1, CA9, SDK2, SEMA7A, CKAP5, RHPN1, SOAT2, TSEN54, ECT2L, SLC18B1, ANKLE1, ZNF208, ISL2, ABCA13, CDKL2, SON, SLC4A5, AHNAK2, RPL26L1, ZFP14, IKZF5, ABCB1, AP5M1, GIGYF2, POU6F2, ENTREP3, DYNC2I2, GPAA1, PPP1R15B, CNTN5, PLCH1, KRT35, SEC16A, PHF24, UTP20, TNFSF14, LSM12, GNPTAB, OR12D3, DRC7, ZNF285, LAMA5, SLC16A3, ATP8B4, TLR4, SARM1, TRAP1, TSPAN16, DNASE2, MEGF11, SRL, CHN2, NKPD1, TACR2, PCSK6, SMC4, ECPAS, KLHL1, NFE2L3, MUC16, SPC25, ACACB, RALGAPA2, GRIK1, SFMBT1, ITGAE, ZNF236, ITGA10, SMPD1, MICAL1, SRSF12, TRA2B, TPRX1, ABCF3, IRX6, BBS2, ZCCHC4, REM2, POLR3H, CCDC170

Column: 43032_2023_1337_MOESM1_ESM.xlsx-Mutated_genes_in_each_group-nIHH4
Caption: gene expression protein and are predicted to affect the normal expression of the gene (**Supplementary materials**)  Supplementary file1 (XLSX 248 KB)
Genes (393): GABRR1, LAT2, PROM2, SLC1A6, MTMR8, MYO10, HEG1, RNF212B, ANKRD39, ANKS3, CDH23, FOXD1, MGMT, SUN2, C1QL2, ATP2C2, DNMBP, RPL26L1, PHF20, PCDHB4, OR6P1, MUC22, KRTAP4-5, CYP2C8, NR5A2, USP26, XIRP2, RYR2, IFIH1, PWP2, GALNT17, TRIP11, LETM1, TAF1D, NHLRC4, LRP2, CHRM5, PRR3, UBAC1, EGR4, RAPGEF3, SPEN, TMEM191B, MUC13, TPP1, BEND3, KLHL18, CRYBB3, HOXD11, FICD, NKX2-3, ELMO1, IL6ST, KCNN3, DCP1A, CDCA8, ZRANB3, ZNF526, COL26A1, SLC26A4, AFAP1L1, SULT1A2, ITPR3, GH2, HSPBP1, HDHD5, HAL, NEXMIF, DPCD, TNS3, ADAMTS1, ARHGAP4, ACTR3C, LRCH4, RIC8A, OR4K5, ADAM15, UBXN11, TG, CFAP99, TPRN, FKRP, RASSF1, ASB14, UBE3B, DHRS2, TNXB, DNAJC10, HYDIN, GPR68, REV1, NUDT17, PLEKHM2, EMILIN1, KRTAP4-8, FBXO44, NABP1, ZNF429, OR2V2, QRICH2, MCC, TANC2, KLB, PLCB2, ANKRD45, BCR, PLEC, VPS8, ZNF302, TRAPPC8, ZNF484, PCDHGA10, SEC63, ZNF772, APOLD1, HERC6, CRNKL1, SACK1A, UTP20, DNAH12, CPA3, ANXA7, SLC27A3, BSPRY, VPS13A, CD163L1, FXN, TTN, MRS2, HDAC4, RSPO4, SH2D4B, ALKBH1, ASMT, DPYD, LRRC27, RMND5B, RBP3, KRABD3, TIRAP, CEP290, CCDC177, CIT, VSIG2, BAIAP3, TUT1, TRIM9, NCKAP5, IFT80, MIER3, COL5A3, ZNF785, HARS2, PGK2, BECN1, PCDHGA6, OR13C2, AK5, SEPTIN12, ATP6V0A4, OTOGL, CHST15, HELZ2, DNAJA3, DSPP, TRAM2, MICAL3, ALOX5AP, XRCC5, TRPM4, PCLO, PDZD7, ZNF831, DPH1, DCTN3, CEP120, DBH, ANOS1, CCDC116, SLC2A7, SLC18A1, EPB41L4A, ACVR1C, CDC123, JAG1, NFIB, CLEC3A, CYP24A1, SH3BP1, MECOM, PRAM1, COL11A1, MYORG, FAM20C, FLOT1, BFSP2, NT5DC4, GOLIM4, DIP2A, GALNT10, DCDC2C, CES1, LAMB3, MMP16, EPS8, KCTD14, ARAP1, FAM174B, ERVV-2, DCAF13, AHNAK, ADCY10, ERMP1, INO80E, ATP10D, SHANK1, HSPA12A, DNAH14, KRTAP1-3, LAMA5, CTU2, KPTN, C12orf56, ATG4B, ITGAL, B3GALT6, CCDC125, AP5M1, DAG1, SLC4A11, C19orf44, BICC1, TAS2R20, CACNA1E, KIF11, CDSN, HEATR1, CCDC158, TOP2B, ST18, SRRM5, TTLL2, CEP104, CSH2, ZNF521, C17orf100, MEGF11, MAMDC4, CA11, COL11A2, NCAPG2, CHD7, RELN, CRMP1, NAPSA, PREX2, NUMA1, HRCT1, CEP170, COBL, CYP2D7, ARAP2, GALNT12, PTPRS, RYR3, TRMT1, COL20A1, DENND2D, NEFH, HEPN1, PCNX1, KRTAP4-3, KIFAP3, CFAP54, DNHD1, GOLGA8M, CNTNAP4, CCNF, RAD50, ADGRV1, GADD45G, PDE6A, TRAK1, PIEZO1, SKA3, EMILIN3, LYST, MYH13, GPR21, RBBP7, EXOSC9, EPSTI1, COG2, ZNF254, USP24, KDM6B, ZNF595, FLG, MPST, CHCHD5, ZP2, MUC17, HTRA3, MED13L, NSUN6, ZZEF1, DNAH6, CBR4, PRTG, ELAC2, MYBBP1A, LPXN, RPL36AL, TTC6, TBX19, HBZ, CFAP210, CHD8, NPEPPS, ZNF598, BCAR1, SREBF1, FBXL13, P3H1, PATJ, USH2A, AAK1, KIF26B, CAPZB, NFIC, TMPRSS6, IQSEC1, SEC16A, PRKCI, ACR, RNF145, CRACR2B, PPIL2, DUSP22, HCFC1, AIF1L, METTL24, COL6A3, COL4A6, SPAAR, SLC52A2, KPNA2, USP20, EPB41L2, TBCB, KAZN, TRIP10, CTCFL, BIK, PROZ, ZZZ3, OR11L1, PRKAG2, ADAMTS14, SAMD8, CGAS, BFSP1, TRAPPC3L, PHF21A, ARHGAP20, TMEM247, CNTNAP5, NXPE2, KMT2C, CEP85L, SIPA1L3, GBF1, ALMS1, REC8, EIF4G3, COL6A2, CFAP100, NUP98, CDH4, KIF20B, AVPR1A, GAP43, ACIN1, PROSER3, TMEM139, IQCE, BRD1, DCT, HNMT, IST1, CSMD1, SHKBP1, CFHR5

Column: 43032_2023_1337_MOESM1_ESM.xlsx-Mutated_genes_in_each_group-nIHH5
Caption: gene expression protein and are predicted to affect the normal expression of the gene (**Supplementary materials**)  Supplementary file1 (XLSX 248 KB)
Genes (395): CPNE8, SIDT2, ANGPTL5, TBC1D8, OR2V1, CYP2A7, ADH4, SEMA4B, ARF4, TBX1, RRM2B, CASQ2, TMC5, SYNM, PIK3C2G, EPB41L4A, METTL2B, SHB, SNX21, KCNN3, SCARF1, GOLGA6L2, CACNA1A, MRTFA, ARSB, LMTK1, MYOM1, PIDD1, BDP1, P2RX2, CENPI, VPS37C, MSMB, HIGD1C, HGD, SKOR2, NSUN6, KMT2D, KIFBP, CBR4, DPH7, NAT16, EIF2AK3, MUC22, MBOAT7, ABCA2, MUC19, NOX3, EDAR, DSP, PCDHGA8, ARID1A, KRTAP4-8, CIB1, KIF17, MMP8, ABCC9, ACTR3C, KAZALD1, IRAG2, SNX20, PCDHB5, KIFC3, HTR1B, LENG1, GPR155, SPATA31A6, CEP104, POLR2J2, CFAP44, PLAU, KRT13, TTN, TDRD15, ATP2B4, RSAD2, RECQL, THADA, ALDH1L1, PRAG1, CNTN2, CADM1, KIAA0586, FLVCR2, ART5, SRCAP, FAM174B, OR4L1, EPDR1, KLHL10, EPPK1, ICE1, PRRT2, SOX30, PRKAR2A, INTS6, NDC1, SLC27A4, SLC15A3, ATP6V1E1, RYR2, RELN, CHRFAM7A, NUCLEOLIN, PLEKHB1, LHB, TMEM161A, CHIT1, CTPS2, TRAK1, HIVEP3, MRPL58, BTN3A3, ZC3H14, PITPNM2, TRIP10, SLC25A48, ZNF713, NCF4, CCDC40, ARK2N, LCN9, ISLR, TRIOBP, YJU2B, FAM174C, APPL2, MSH3, HEMK1, BICRAL, ASB13, ZNF101, DDX31, OR5F1, ZNF251, MGA, GSPT1, HNF1B, EPHB2, CPLANE1, GLIPR1, IQCB1, KIRREL2, C1QTNF8, ZCCHC8, DNAI7, ZNF341, ZNF318, ACIN1, PCARE, MMUT, PRRC2C, TMEM247, NTN5, GBP6, NSMF, ADGRG4, EYS, GALR3, CAPN12, NXF1, ELAC2, FBXO24, VASN, CEP128, CWC27, VPS16, UBXN11, GGA1, DVL1, PDE4D, RSF1, PPFIBP2, MGAM2, MYCBPAP, TPP1, BRINP1, LAMP5, MSH6, DOCK8, CCDC66, FSD2, NUP42, PEG3, ZNF107, KLHL3, FCSK, SOX4, BEGAIN, EXOSC8, DTWD2, AQP7, MMP16, PITRM1, SNX32, UGT2B10, CHCT1, CDCP2, PRKCH, NOX4, ENTREP1, CYP4F3, FILIP1, NCAPD3, ZMYND15, GAB2, TRIM29, CCNO, BIN1, FLII, SP110, CD163L1, PIK3C2B, IFNAR2, ZFP36L1, ERBB3, CUEDC1, RC3H2, PPOX, CCDC177, WRNIP1, SLC26A1, JAG1, CACNA1H, MAPK8IP2, RELB, SUSD2, KRABD3, SPON2, THUMPD2, OR5B2, PSMD10, GPBAR1, ALMS1, KSR1, VSIG2, MDN1, PRKAR1A, TEX11, ATXN7L2, DBT, VSTM2L, LYVE1, GTPBP4, PHF11, GPR139, AFAP1L2, SREK1, ALKBH3, ZNF703, FBXO28, ZNF385C, TTC4, RBM27, ENTR1, ZNF808, PRRT3, GOLGA5, PPP1R21, NCAM2, APOL1, PPIF, TRAF2, CDC42BPG, WDR35, ZNF721, CCDC157, ACOT9, SMPD1, ENTPD1, ATF5, TMEM114, NOTCH2, SLC12A3, TEAD4, PIK3R5, FAM186A, INTS4, C2orf81, KRTAP5-5, GNAS, IST1, PEX11B, OR13C2, KIF26B, NT5DC4, HGFAC, CYBRD1, OR2M5, BAG3, CELA2B, POLE, HTR2B, MARF1, MEAK7, WDR1, OXNAD1, KEL, GFI1, MGAT4A, ZNF462, ZNF503, GLB1L2, USH2A, KDR, FRRS1, JSRP1, NEFH, RYR1, PALM3, TSHB, AHNAK, FOXF1, CEP350, SMYD1, RTTN, ABCA10, PALB2, PALLD, GPATCH2, GALC, SCN1A, WNK1, ANKMY2, ADAM29, DNAH14, B4GALT7, RNF166, TNFRSF18, JMJD1C, ACSS2, DBNDD2, MUC4, SIPA1L3, PKM, ZNF451, ITGA8, SSTR4, SLC11A1, CLBA1, MYT1, CHRNA5, ZBBX, SCN7A, AKAP13, PNN, LRRN2, MYH8, HECTD1, COL3A1, TECPR2, ENPP2, PEPD, PDPR, PSMD12, TUBAL3, LPIN1, ZFHX3, ABLIM2, KIAA1217, CYB5D2, ERBIN, TGFB1, PPM1D, MYO6, ITGB5, SELENBP1, DZIP3, SLC50A1, CDIN1, CCDC61, DSCAM, PPM1K, TTLL8, MYO5C, VASP, GPSM2, PAXX, APBA3, TTC31, ATXN3, ABCB4, RIC8A, OPN4, ADORA2A, GNLY, PCLO, CCDC127, CMAS, BTBD3, OR4K5, RIC1, CELF2, OR52A5, DLGAP3

Column: 43032_2023_1337_MOESM1_ESM.xlsx-Mutated_genes_in_each_group-nIHH6
Caption: gene expression protein and are predicted to affect the normal expression of the gene (**Supplementary materials**)  Supplementary file1 (XLSX 248 KB)
Genes (365): SLC5A4, KIF1C, XAB2, MYO7B, GSE1, DNAI2, GOLGA8M, IMMP1L, TEP1, KLHL33, MBP, ARHGAP32, CMTR2, MEP1A, MYOM2, PRDM1, OR8I2, PFAS, TMEM158, ZNF585A, CDK5RAP3, HNRNPK, MAPT, FANCD2OS, WSCD1, BID, SYNJ1, ENTREP1, TBC1D25, AASDH, ZHX3, TJP1, NAA16, UPF2, SVEP1, PER1, BCORL1, APOL4, C1orf167, TTN, TBC1D9, TBX19, NR1H2, OR7D4, CPS1, DMD, WDR19, CAPN3, PAPPA, NUTM2G, MFRP, TM2D3, RTCB, VPS33B, SLFN12L, DBT, EPG5, USP31, SLC22A25, CPSF1, CACNA1A, GSTZ1, SEMA4D, TMC4, FOXN1, CGREF1, OR52E4, TRIM41, C6, CALD1, PDZD7, PARD3B, PRRC2A, MINDY3, ABCF3, CNBD1, TNFRSF1B, EMILIN1, NUP62, FAM110C, ZNF790, IQCH, SLC37A2, MYO15B, EMILIN2, BMP8A, MS4A12, CCDC141, WDR33, CSMD3, RAPGEF5, ACADSB, HSPG2, SKOR2, TRRAP, TAS2R8, ETNK2, SH3RF2, BPTF, ARHGAP31, SORL1, CACNA1G, SETDB2, FMO1, CFAP46, SORCS3, CBR4, GAD1, ADAM29, SETD2, MSH2, RTTN, SETX, SLC9A3, FAM180B, NTNG1, HCRTR2, DOCK1, AP3B1, LRP1, ENTPD4, FIBCD1, RNF149, ZW10, TMEM213, IST1, FZD9, OR1B1, MTG1, COQ3, AR, ANKRD1, PLEC, KRT17, ZNF469, SLC7A10, HSP90AB1, LMF2, CDCA8, TRAK1, COL20A1, KRT4, SPAG4, BRD10, TIRAP, LRRC42, BDP1, SLC16A8, FRMPD3, CMC2, DNAH7, SECISBP2, CCDC177, COASY, KMT5B, ARID3C, CFAP69, HBB, RGSL1, ZC3H11D, PTPRQ, MYH15, B4GALT2, NBAS, PHF1, KIF20A, STK32C, SLC34A1, TSG101, MICAL3, ZNF225, PIEZO1, ACTR3C, UBR1, UNC93A, CHST12, CINP, HELZ2, MGLL, CDKL1, CCNP, OR51F2, PRR5, TMEM130, AKAP9, MORN1, ATF5, CCDC73, ZKSCAN3, USH2A, RFPL4AL1, CDKN1B, RIPK1, CFAP52, EP300, ZNF595, IGSF5, DNHD1, GINS1, KIF22, MSLN, RIMS2, GPR157, ATXN3, SAA1, SCARF1, NKX6-1, DRC5, GRIP1, SYDE1, SMPD1, FAM174B, AGL, TRIO, SUCLG2, RIC8A, CPNE3, NCOA4, DTNB, DRD4, NID1, LPA, FOXA2, PPP1R12B, TYK2, NDC80, LILRB1, ABCF1, CFHR3, PHLPP2, GOLGA6B, SNTB2, ITPKB, DNAJC5G, ELL2, IGSF9, RAB37, RORC, GPR158, CDCP2, EPYC, DNAH5, DSG2, GALNT16, SH2D7, DNMT3L, CHRAC1, HSPA2, HCK, KLHL2, CASQ2, MADCAM1, TMEM88, USP34, OSM, C16orf96, TRPC1, ATF7IP2, KSR1, MMP16, EGFL6, CIAO2B, PCDHB9, FBXO36, CENPQ, SPRR3, BCR, ACTL9, ANK1, BAIAP2L1, SLC34A2, OR10Z1, IGFBP7, DNAI7, FBXO33, FCGBP, DNAH2, SCN9A, TRIP10, CDC123, BRD7, KCNG4, BDKRB1, TG, CIMIP2B, NOX3, EML1, BTBD7, NEDD4, PPP1R18, FSTL1, PODNL1, NLN, NXF1, MUC13, ZNF500, JMJD4, LRRC74B, IL7R, CFH, KRT13, PIGP, ANAPC5, LRRC43, TTC16, NCKIPSD, DNAJC24, ST7L, PZP, TRA2B, NOS3, SCARB1, CACHD1, EIF4B, STXBP2, ZNF726, MYO18A, TTC28, SLC35E2B, C1orf159, C2CD5, OR51L1, CNTRL, ABCA6, HDAC10, PCLO, IWS1, TSHZ2, RNF31, RLN3, TCTN1, PKHD1, TMEM204, CASQ1, DGCR8, MYH1, GOLGA6L2, MALRD1, TM6SF2, RALGPS2, DDX54, WDR49, LSR, CDH1, ZNF517, SLC6A11, GALNT8, RRP8, UBR3, NRAP, MCM6, CTPS1, REC8, KRT34, SUN1, FNDC7, SCUBE1, GAB3, CCDC30, THBS3, OBSCN, NEFH, ABCG8, CTXN2, HGFAC

Column: 43032_2023_1337_MOESM1_ESM.xlsx-Mutated_genes_in_each_group-nIHH7
Caption: gene expression protein and are predicted to affect the normal expression of the gene (**Supplementary materials**)  Supplementary file1 (XLSX 248 KB)
Genes (326): ETFBKMT, KNSTRN, LHPP, GJB3, COL12A1, TMEM243, PRR30, TAMALIN, TPBGL, TSLIG3C, MAPK11, PRMT7, AGT, GOLGA5, MUC19, VCAN, DNAH1, IL17RC, SLC37A3, CDH1, ERI1, WRNIP1, ZFHX4, CCDC39, UCN3, PBRM1, PHRF1, ACCSL, SLC17A8, ZC3H4, CLEC18B, SLC6A4, RHBG, RABGAP1, HTR3D, PINK1, CASQ2, FAT1, CHST4, ADGRE2, PCLO, ZNF215, CFAP46, PAPLN, ANKRD30A, UQCRC2, SON, HTRA4, USP9Y, ZNF778, VPS35L, YTHDF2, GJB4, GRK4, FRMPD3, FAM53B, DENND2B, GLYATL3, PRRC1, APOBR, ACTR3C, PKD1L2, USP47, PCDHB4, SNTB1, NIPAL1, IMPG1, USP17L7, GSTP1, SNN, RSPH6A, SPECC1, TIMM44, NOS3, SORBS1, GFI1, ELL, ALKAL1, ZNF575, CANX, DSG1, PTPRQ, RAPGEF1, VEGFC, ARFGEF2, AK8, PHF21A, ZNF496, TRIOBP, CLASP1, UBE2O, PLIN1, PCDH15, UNC80, BEND2, ZSWIM5, CYP2E1, TULP2, CCDC191, SKOR2, ATAD3B, ZNF75D, ARHGAP35, CDC7, ANGEL1, IFT88, NBEAL1, ZBTB22, PYM1, UBE2K, CBR4, BDP1, ABCF3, USP24, ALDH1B1, KDM2B, VGLL2, KIAA1586, ZNF425, ARL3, ATP13A3, IGFBP6, ULK1, PPL, SERPINB12, UPF3B, CNOT4, IST1, CLCNKB, SREBF2, OR11G2, LAMA1, TOP2A, COL22A1, SLC16A3, TUT4, SLC13A1, KRT35, GSS, POU6F2, STAB2, ADAMTS5, GPHRA, ANXA7, NDUFA2, DDX27, BOC, ATP6V1C2, CCDC78, DUOX1, CYB5D2, ZNF83, IFITM2, EPB41L1, NEB, C21orf58, ZRANB3, ZBP1, TSPAN16, PKD2L2, ANK1, CAPN5, ECT2L, ANKDD1A, ZNF526, OR6X1, SLC12A7, CCDC83, CNKSR1, KLHL34, MSS51, PLXNA4, LPL, PIP5K1C, COL2A1, SH2B2, ARHGEF28, ITPRID1, NEK4, COL3A1, NEFH, ZNF433, RGMB, GPR39, PRRC2A, CCSER2, SLC27A4, GABRR2, C15orf61, CXCL11, NOTCH2, GSTA5, GPALPP1, TTC38, EML2, NR1H4, LRP6, TSKU, LARGE1, NLRP12, NUP133, PLA2G4F, PGC, OR10P1, MUC16, DEPDC1B, NRXN1, PPM1E, COX4I1, GPD2, USH2A, PLXNB1, ACIN1, TSPAN2, SAP30BP, EXOC6B, WNK2, DNER, COG6, GATA2, GAL, RASSF6, SELP, DDIAS, MRTFA, CACNB1, DNAH7, ARIH1, DNAH2, C1QL1, RNGTT, GLI1, POLR3B, SAFB2, CACNG1, TMPO, SLC9C2, IGFBP2, SMG7, NFKB2, TELO2, COL9A1, R3HDM2, MTERF1, ARMC8, SRGAP1, KIAA1549, DYRK1B, MKI67, COQ10A, SIGLEC7, TNFRSF4, HGFAC, MGAT1, PRR29, MRPL21, YAE1, NFATC1, ITIH1, SORD, TSPAN10, NPAP1, MSX1, PCDHB9, ZNF559, GLYCTK, CRB1, CCDC177, PTCH2, GNRH2, CNTRL, TRPM5, BIRC6, FCGBP, NOP14, RSAD1, CFAP61, HERC2, NR1H2, CARMIL1, DBT, GLI3, MCC, THSD1, GAD2, PTK6, NRP2, WASF3, TENT2, CC2D2A, ATXN1, NCKAP5, ANKRD1, PCM1, PC, RNF146, PAPPA, AKR1C1, MATN2, ADGRA2, ASMTL, PFAS, ZNF224, ASCC3, OR4K14, STK31, RELL2, AGL, ATXN7L3, FBN3, NKD2, PPP6R1, DOCK5, HIVEP3, XXYLT1, RP1L1, TULP4, KIF26A, TTN, FAM53A, CDK18, AATF, ZSCAN2, ZDHHC11B, EZHIP, VTI1A

Column: 43032_2023_1337_MOESM1_ESM.xlsx-Mutated_genes_in_each_group-nIHH8
Caption: gene expression protein and are predicted to affect the normal expression of the gene (**Supplementary materials**)  Supplementary file1 (XLSX 248 KB)
Genes (322): POM121C, HDHD3, DNHD1, EIF2B5, OR2L3, PCSK6, MCM2, ZFYVE16, RAET1E, EGFL8, OR13C2, ZNF324B, KRT13, ACOX3, ZNF624, INTU, NOL11, ZNF234, CC2D1B, CYP2C19, LRRC20, SHPRH, MALRD1, ZNF606, APOBEC3G, DNAI2, PCDHGA5, CERCAM, TRIM7, TNRC6A, CUBN, CCDC60, LOXHD1, PRPF18, PUSL1, TSHR, BBIP1, WNK2, MNMIP1, LRRIQ1, ENKUR, CSN3, SNAP29, COL16A1, KIF16B, TAFA3, CACNA1S, KRT83, SLC16A3, CR1, CTCF, ARMC5, PRSS56, BOD1L2, TBC1D32, FEM1C, SIM1, ARVCF, GTPBP2, CDC7, ZBTB44, POLI, RORA, CDH23, ACAN, EEF1D, MAGEB17, SRGAP1, PLAGL1, MIOX, KANK1, DNAJC17, ISM1, CDK5RAP1, GRIN3B, PMEL, NAGS, RECQL4, MCM7, MS4A4A, ZNF563, CFAP92, SCG2, LOXL2, PRUNE2, SLC9D1, ASTN2, MUC2, VCAN, PATL1, RANBP3L, BPTF, CEL, C7orf57, SLC47A1, CDH22, CCDC40, PAPPA, GAPDHS, NEXN, WDR11, MYOM3, RNF123, QPRT, CHRNE, ENTPD3, EPHA10, PCDHGC4, CNGB1, CACNA1C, OR51E1, CACNG6, PRR14L, YME1L1, STXBP4, DORIP1, TUBGCP6, OAT, ACOX2, MBD5, ETV7, MYT1, ENTPD1, DMAC2L, SRM, NPEPPS, LAMC1, ADGRV1, PPFIA3, THEMIS, IGFBPL1, NDUFS4, TOPBP1, SYNE2, ELAVL4, PBRM1, PLEKHA5, RUNDC3B, SH3GL1, STAT6, FPR1, PDE4C, THSD1, DTNBP1, ONECUT3, OTOG, PLPPR3, ENPEP, ENGASE, DHX37, SKA3, PSME4, FLG, TCN2, COX10, CYP27A1, PPP2R2B, RXFP4, MCM3AP, IST1, SGSM2, FLT1, KLC1, HEATR5A, LPA, HOXA3, SRRT, SAXO1, QRICH2, GARIN4, GCA, ATE1, AMPD3, CARS1, ZNF208, C1orf94, IFT172, PSD2, CEP63, PLCE1, CELSR1, ITGAD, STK36, TLN2, SLA2, SACK1A, TGFBR1, DLG2, LILRA4, EP300, SMYD2, CA5A, MEX3D, FOXN1, CCNDBP1, NBPF10, LRP4, ARL15, CLCN1, CDK15, GFI1, DIMT1, TNRC18, BNIP1, GP1BA, NID2, ZNF99, ADGRF3, GOLGA6L2, MAP7D1, GPR42, DNAI7, ZNF335, GGTLC1, PRDM16, MYO9A, PRRT4, APLP1, SLX9, RPS27A, ASIC4, RUBCN, TCP11, BCHE, SIGLEC12, ZBTB40, LYG1, C5orf34, SGK2, FAM174B, SEC22C, EPOP, USP40, OR4A15, AEBP1, ELAC2, KNSTRN, ZCCHC14, TUBB1, CPZ, DIDO1, KIF9, CLCA4, H6PD, XYLT1, TRIM32, DAPK2, MC4R, UQCC1, TARS1, DPEP3, CBX3, COG1, OSBPL11, NISCH, OR8I2, OBSCN, PAPSS1, ACP6, SLC4A8, CAND2, LCN10, LSR, EYS, LIF, KPNA2, ATP8B3, MTMR11, NBEAL2, SVIL, NAPRT, MYOM2, FANCD2, CSNK2A3, EIF4G3, ADGRE5, PLCG1, DNAH8, PPL, DBT, QTRT1, PLCL2, PPP1R21, MAGEA4, CCDC181, FAM20C, CYB5R2, BOK, TOR1A, IGFN1, PCDH17, TTN, NFX1, TMC8, IRF2, CNTNAP3, PKD1, DST, UNC13C, HOXC13, FOXN3, DCAF8L2, ZNF644, ACTR3C, CFAP46, FUCA2, LPIN3, FAAH, PCDHB14, NLRP14, NOL7, PXYLP1, RABGAP1L, RYR3, LARS1, KDM2B, ACAD9, COG5, KCNC3, MGA, ZFP91, SLC7A8

Column: 43032_2023_1337_MOESM1_ESM.xlsx-Mutated_genes_in_each_group-nIHH9
Caption: gene expression protein and are predicted to affect the normal expression of the gene (**Supplementary materials**)  Supplementary file1 (XLSX 248 KB)
Genes (336): PRKAB2, DNAJB8, SPINT2, KNL1, OR52E6, KRTAP1-3, TNNI3, CYFIP2, SCUBE3, STXBP5L, PRAMEF4, CCDC88A, GALNT12, TEX15, GAS6, GRIK4, NFE2L3, ZNF350, ASCC3, KCTD19, CHDH, MAPK6, CACNA1S, MGAT1, UBXN11, DNHD1, KIR3DL2, RCL1, EIF3H, ABCF3, ACTN2, SUN2, EN2, SIL1, NEB, NCAPD3, SLC7A9, IGFBP4, FAM81B, FBP2, TROAP, TTC13, GLYATL1, CRISP2, QRICH2, MXD4, ASXL2, SAMD4A, SYNE1, SAMD3, PDGFD, CDHR1, AKAP6, TMEM44, FAHD1, METTL23, TTC28, LIMCH1, APOBEC3F, SHPK, IFT74, ZNF236, YBX3, MYOM2, ATP6V1H, SPEF2, NRIP1, CREG1, OR13C3, LIG3, ZFYVE19, LRRIQ1, PCDHB8, HBS1L, TLN2, CPAP, ANKRD1, TELO2, POLA1, CTDSP2, EMC7, SAXO2, NBAS, DNAH12, GLT8D1, GGCT, ATP8B4, PLXNA2, NCOR1, IFIT1, ADH1C, LCE1B, DUOX2, KIF22, SYNDIG1L, BICC1, KIF1B, CPA6, FABP9, C2orf78, CD44, ZCCHC4, SIGLEC1, PCDHGA4, ACTR1B, GP6, NCOR2, GPR83, PAK4, AGRN, CPAMD8, MTSS2, RAB4B, CPSF1, DERA, NPIPA1, ZFYVE26, WNK2, PTCH1, PRKACG, ZNRF4, C2orf81, SH3RF2, KALRN, AMH, SNTB1, PCDHA4, TRIML2, BCAR3, MYH7B, SNX29, UBE3C, SYCE1, HEATR5B, FNDC5, MMP8, PTPN23, CEP85L, OR4C45, ANXA7, MBD4, EML5, NOP2, CELSR1, C2, CCNJ, LRRC36, MEI4, LOXHD1, NCKAP1L, GAB2, LMX1A, TUBGCP4, TBC1D12, CPA2, POLR3E, MCAT, MEP1B, CFAP57, OR6C70, TRIP10, BACE2, PRDM15, LAMA1, AP5B1, MLXIP, CSTF2T, KIFC2, CHADL, SERPINB7, VIT, SEMA4G, HERC2, ADGRG4, VWA5B1, ADAMTSL1, NARS2, ALPK3, GOLGA6L2, VAV2, NT5DC4, SOS1, MMP19, TMEM184C, MAP10, CEP135, IL11RA, PROB1, PCDHA13, TNC, EPPK1, KRTAP9-1, TXNDC5, PIK3C2B, CCDC40, EPB41L1, ACACB, ZNF319, SDK2, AK9, DSG2, BABAM1, NLN, DBX2, GNB5, PTTG1IP, MUC22, ITSN2, ELP1, LRTOMT, MYBBP1A, DSC3, MRC2, CARD8, SLCO2B1, HCK, IST1, SEC14L5, LDAH, SLC22A11, PYCR2, SBK3, CLCN2, CCDC141, TMPRSS3, NUP58, ACSM2A, HTR1A, DMBT1, S100Z, LRP1B, CX3CR1, C8A, IFNA4, DNAH11, NUMA1, WASHC5, CFAP90, MICA, TPO, RHPN1, GZMK, WRN, GSAP, PTPRJ, CHD9, HBZ, FAAP20, HDHD5, ATP1A4, USH2A, CIMIP2B, PM20D1, RAPGEF6, ERMARD, MRGPRX3, NBPF10, GCC2, PMEL, TARBP1, PRRC2A, RPL32, PSG9, TMCC1, PCDHGB4, ATN1, AHCTF1, GPRIN3, WDR38, ADD3, RLF, ZNF518B, CARD10, VILL, TTN, EMILIN3, MAGI1, MEIS3, MED1, CFAP221, PFDN2, TLE2, RPS6KL1, C20orf96, ALG1, TFR2, YTHDC2, S100A1, ELMOD3, ARHGAP30, MPDZ, OSBPL7, FDFT1, EIF4B, UGGT2, MFSD11, PAAF1, YOD1, FMO1, EMX1, PRRC2C, RNF213, LURAP1, NLGN1, CFAP77, DVL3, ANKRD65, KRT79, SEC16A, KLC3, ZC3H10, DNAH5, OR5B12, PREP, CNTNAP3, HIP1, CDCP2, DNAJB13, AHNAK2, NOB1, FHIP2B, ALMS1, MYO5C, ACTR3C, SKA3, AP1B1, PCDHA9, TAOK2, NEBL, SCAMP1, LAMP5, TMED6, SORBS1, AP3B1, COQ8A, ZNF839

Column: 43032_2023_1337_MOESM1_ESM.xlsx-Mutated_genes_in_each_group-SN01
Caption: gene expression protein and are predicted to affect the normal expression of the gene (**Supplementary materials**)  Supplementary file1 (XLSX 248 KB)
Genes (330): VAC14, ACTR3C, TLN2, OBSL1, POLG, ACTL8, CRISP3, STIM2, BRWD1, TRIM55, ZNF823, ABCC5, NBEAL1, HMCN2, VWA3B, QRICH2, DNAI7, EIF2AK4, VAX2, NPEPL1, GTPBP3, GABRB1, DMP1, AHCTF1, ACKR3, USP40, RBL1, MEA1, ALPP, DDX51, NBPF10, ATN1, BARD1, HEMK1, NCOA3, LHB, CDKL3, GGH, SLC5A1, CCDC78, FCRL5, TBC1D13, PHKG1, SERPINB8, EPB41L4A, ROR2, RBL2, UBXN11, TTC28, C7orf57, EPHB1, APOL2, MYL4, POM121, PSMB10, MMRN1, ANKRD33, DBT, HIBCH, TTI2, USP30, TRPM8, ARID3B, KRT33A, EML5, KRT75, CEP19, CDC123, SETD1B, PTPRQ, MORC2, RTBDN, DLL1, ANKRD1, USP35, DNAH11, JAKMIP2, SUCNR1, COMMD8, SETD1A, DOCK10, TIRAP, ANKRD26, LEAP2, TCEANC2, CASTOR1, FANCC, CCBE1, TRIM7, OLFML2B, UBXN2A, KLC1, BTN2A1, DMBT1, MATCAP1, KRT35, MSX2, CORO2A, MAST2, NEK10, OBSCN, KMT2C, ACP6, RPIA, SNX30, GIT2, LRP5, C1QTNF5, KCNJ1, IDS, CPAMD8, TMEM175, MAGEF1, SAMD4A, ABCF3, SLC6A13, FARP1, DEK, EEA1, SLC38A6, MTSS1, LRRC32, ANXA7, NFATC1, BPTF, COL5A3, PKD1L3, NUP214, MAP3K21, CCDC9, SKIDA1, ZNF512B, MASTL, RECQL4, CFAP74, N4BP2L2, SKI, CRYBG1, LFNG, MAPK15, KDM3A, C17orf58, CCDC60, RECQL, TMEM81, PCDHA10, GOLGA6L2, PCDHA9, SCARA5, NXPE2, MUC16, EIF2B2, ZNF471, GMPPA, PTGFRN, MYDGF, CNTN4, LTBP4, TOPAZ1, NUP54, MPZL2, ARHGAP15, MROH5, NCR2, SERPINA12, KANK4, LGALS14, SCAF4, FASN, CLEC14A, ZNF205, PDE2A, PPFIBP2, ZNF71, HSPA1L, SMG7, FABP5, SOX18, CEP97, SLC22A9, CTNND1, ATL2, ACTN3, LCTL, ACAD9, IFT20, AOAH, MEIOSIN, CBR4, ECPAS, WDR81, LGI3, ECE1, AMOTL2, AP3B2, GAD2, MSANTD1, KMT2B, CAD, SCAF11, CD226, ENTPD7, BTNL2, ALDH1L2, ZBP1, MYH1, HECW2, ABCC12, MCM7, ALK, CNTRL, VIL1, RDX, NT5DC4, CREB3L3, KLHDC3, MYBPC3, GALNT15, APBA3, CRB2, ACTL6B, ACSS3, TRAK1, EPS8, SPC25, MARF1, FOXA2, EML3, NBPF12, DNASE2B, IRAK2, KRTAP1-3, TNNI3, ATP5F1B, ZNF366, MUC19, TRPM1, CROCC, OR7D4, DLG1, OR2M3, OR52K2, SULT1C3, MYOC, ACLY, GAS2L3, GPR179, TMEM54, NACAD, FER1L6, AKR7L, OR52E2, COPG1, DNASE2, SRRM2, SLC29A1, HDGF, EPCAM, VIT, AFM, UGT1A4, LRRC15, HAX1, ALS2CL, EPS8L3, RGS21, GALR1, ZNF8, PPIF, C1S, XIRP2, NEDD4, PSAT1, COG8, SEC31B, ALKBH1, GPR83, KLK12, LRPPRC, ROM1, ZFAND2B, RAVER1, DHX8, CHGB, CD180, SIMC1, JPH3, ZNF219, FLII, RELCH, FGF20, MUC5AC, ARHGAP44, SGK2, UNC45B, TSEN34, ALLC, TTN, ABCC2, ARFGAP2, TMEM43, CIITA, MACF1, CELA2A, KBTBD12, GPRC6A, EPAS1, PXN, MSH2, ITGB3, AADACL4, NDUFS3, GSC2, RNF145, ZC3H18, KYAT3, ZC3H14, ROBO1, TRIM37, CEP135, CBLN2, PCNX3, ANXA11, TUBA3C, KRT72, PI4K2B, ANKRD28, XPNPEP1, ZNF37A, MYO3B
